Paper: PMC12906288
Source: Rummagene, which extracts columns of genes from supplementary tables. Genes are given as human symbols even where the study used another organism, and not in the table's order.

Column: v1.xml-Extended_Data_Table_2-Closest_human_gene
Genes (12): SLC26A11, CAPN15, RLBP1, AQP8, LMX1B, SLC23A2, IHH, SLC17A8, LRP6, DMRTA2, SLC32A1, HMCN1
